Paper: PMC10791733
Source: Rummagene, which extracts columns of genes from supplementary tables. Genes are given as human symbols even where the study used another organism, and not in the table's order.

Column: 210_2023_Article_2641.nxml-Table_1-Target
Genes (5): MMP9 EGFR SRC STAT3 AKT1
